Source: Rummagene, which extracts columns of genes from supplementary tables. Genes are given as human symbols even where the study used another organism, and not in the table's order.

Genes (23): CCL13, CCL18, ADAMDEC1, CXCL10, LYPD2, CDKN1C, MMP7, SPP1, F13A1, CHI3L1, APOE, APOBEC3A, RETN, CD79B, CLEC5A, CHIT1, LILRA1, LYVE1, IGSF21, CCL7, CXCL9, CCL2, OLFML3
Column: KONI_A_2502278_SM1649.pdf-0-Unnamed_0

Genes (8): S100A12, CCR7, S100A8, NCCRP1, CCL19, CCL22, TNFRSF11B, SERPINB2
Column: KONI_A_2502278_SM1649.pdf-2-TACSTD2

Paper: PMC12128677
